Paper: PMC10042291
Source: Rummagene, which extracts columns of genes from supplementary tables. Genes are given as human symbols even where the study used another organism, and not in the table's order.

Column: Table_2.XLSX-Sheet1-Label
Caption: Click here for additional data file
Genes (42): ACVR1, VPS33B, CX3CR1, KDM1A, BAD, TFDP2, HGS, CD28, NR4A2, GZMB, KLHL22, AP3S2, USP10, GALNS, PRKAA2, CTSV, PLCG1, DEPDC5, SQLE, PDK1, HIPK2, PPP3CC, PDPK1, STYXL1, MCOLN1, ATG7, GLA, IL10, IKBKB, CAV1, GSK3A, HSPA1B, LYN, CYP1B1, AP4M1, CTSL, ATG2A, ABCC1, WIPI2, PARP1, DPF2, SEPTIN4

Column: Table_1.XLSX-PCD_genes-Unnamed_1
Caption: literature to finally obtain 1,257 related genes, which were collated according to different types (**Appendix Table 1**)  Click here for additional data file
Genes (553): CREB3L1, PAK5, PRKN, TLR4, P2RX7, GSTP1, DEDD2, HYOU1, APPL1, TIMM50, NONO, FGFR3, APAF1, ITGAM, SIVA1, TPD52L1, TP53BP2, SORT1, PRKCA, CAV1, MAP2K5, STK25, YWHAQ, PPP3CC, DDX3X, CASP9, PRKDC, ITPR1, FHIT, S100A8, ERCC6, ZSWIM2, DDX5, CD27, ACAA2, DAXX, BAD, TNFAIP3, BCL3, ITPRIP, CD14, PTPRC, UNC5B, BAX, XBP1, MUC1, TP63, ARMC10, NCK2, EYA3, YWHAH, ACKR3, PINK1, MAPK8IP1, IL2, TMEM161A, OPA1, JMY, PIAS4, CREB3, MYBBP1A, MNT, TOPORS, RIPK3, TMBIM6, GATA4, KRT8, PPARD, BAG6, CRH, MAP3K5, ZNF205, LCK, MDM2, HSPA1A, CYP1B1, RET, MAPK8, BCL2L10, CD3E, ARL6IP5, TNFRSF25, S100A9, MAGEA3, MOAP1, STX4, IL20RA, TRIM39, SGMS1, USP47, TAF9, VNN1, TRIM32, TRAF1, DEPTOR, PDCD10, ACVR1B, GSKIP, EYA2, NFATC4, TERT, FAM162A, BDKRB2, PPP1R15A, PPP3R1, NFE2L2, BAK1, DAP, GZMB, IFNG, CASP12, PRDX2, PTGIS, PIDD1, AR, CSNK2A1, WDR35, TNFRSF12A, DEDD, CUL4A, IL33, SP100, MUL1, CTH, CX3CL1, NLE1, BAG5, EPO, MSX1, SERPINE1, CASP10, PDCD6, SFPQ, PPP1R13B, SLC35F6, MPV17L, YAP1, PIH1D1, TIMP3, HTT, HMOX1, CHCHD10, FSTL1, SHISA5, HSPA1B, CRIP1, MAPK8IP2, RFFL, PERP, FAF1, IL7, RTL10, GPX1, ERN2, TNFRSF10B, ATP5IF1, GHITM, PLEKHF1, TNFRSF10A, DAB2IP, CSNK2A2, AGTR2, FEM1B, LRRK2, IGF1, ARRB2, RIPK1, BDNF, STK24, PARP2, FADD, TYROBP, CUL1, YBX3, FIGNL1, MELK, YWHAE, SFRP2, BAG3, GATA1, GSK3B, HSPB1, ING5, POU4F2, G0S2, FBXW7, PTH, LGALS3, NANOS3, GDNF, PSMD10, ITGAV, SSTR3, STYXL1, PELI3, PRKRA, EIF2AK3, SGPP1, PSEN1, GRINA, CD70, RELA, CASP1, TNFRSF1B, FGF10, STK4, SOD2, THBS1, BRCA2, RBCK1, CASP5, JUN, KRT18, RNF186, PHIP, TP53, DDIAS, BECN1, PDK2, PRELID1, HTRA2, GNAI2, DAP3, SH3RF1, SRC, CRADD, TRIAP1, HMGB2, ENO1, TMEM109, DAPK2, TICAM2, DBH, EYA1, STRADB, PML, SRPX, BNIP3L, WNT4, PDIA3, DPF2, FASLG, SCN2A, NHERF1, BTK, PLAUR, NOG, ATM, PMAIP1, ABL1, IFNB1, CUL2, SGPL1, CTTN, UBE4B, MAPK9, CASP8AP2, ADORA1, LTBR, PRKCD, FIS1, GNAI3, BNIP3, BCL2, AIFM1, NOC2L, BCLAF1, ATF3, SMAD3, TNFSF10, DIDO1, FASTK, KDM1A, INHBB, JAK2, CX3CR1, TRAP1, COL2A1, PPIF, FZD9, VDAC2, PDCD5, EYA4, CASP4, NGFR, ITM2C, SFRP1, IL1A, PYCARD, AVP, NOL3, BIK, EP300, RPL11, ZNF622, DNAJA1, CTSC, TMBIM1, RAF1, DAPK1, TRAF2, ATF4, MAPK7, COA8, STK3, AEN, CEBPB, SKIL, NDUFS3, AATF, TPT1, ERBB3, IL6R, CDIP1, SIAH2, CD38, SNAI2, CYLD, NOS3, SELENOK, YWHAB, TNFRSF1A, TAF9B, PAK2, USP28, HIP1R, NUPR1, BMPR1B, BCL2L11, PCGF2, CUL3, MARCHF7, PTPN1, BMP5, TMEM102, PRODH, SHH, RPS3, ICAM1, SELENOS, CXCL12, E2F1, ZNF385B, POU4F1, SCRT2, ARHGEF2, TLR3, MCL1, ERO1A, FBH1, CASP3, MSH6, ING2, MIF, POLB, DELE1, CCK, TXNDC12, P2RX4, BCL2L12, MLLT11, IKBKE, BBC3, UBB, FGB, RNF41, IFI16, BCL2L14, KITLG, FAS, INS, ASAH2, NBN, CD74, BRCA1, PPIA, RPS7, RHOT2, RPS27L, PEA15, IL12A, CLU, BIRC6, TRAF7, DAPL1, PDK1, HIC1, GSDME, DAPK3, ATP2A3, HYAL2, INHBA, AKT1, CD44, RPL26, PARK7, SFN, ATP2A1, NOX1, HERPUD1, DYRK2, NMT1, TCF7L2, PSME3, TRIB3, CUL5, SCG2, ACVR1, MSH2, UMOD, BCAP31, GCLM, ZMYND11, ELL3, DDX47, CDKN2D, NDUFA13, MMP9, DCC, ANXA6, LY96, CASP2, IVNS1ABP, URI1, PTEN, CHEK2, TICAM1, STK11, DNM1L, PLSCR3, HDAC1, FGA, TGFB1, PDX1, YWHAZ, DDIT3, INCA1, TRADD, FGFR1, GPER1, RNF183, DNAJC10, AGT, YWHAG, UACA, SOD1, HINT1, CCAR2, TNFSF12, TNF, RPS6KB1, BMP4, PAWR, SEPTIN4, PPP2R1B, TGFB2, E2F2, HRK, SLC25A5, NCK1, BMF, HGF, BRSK2, IL4, LGALS12, DIABLO, CTNNA1, GGCT, IL1B, HIF1A, BOK, BCL2A1, BLOC1S2, HIP1, TMEM14A, CD24, NGF, PLAGL2, CD5, QARS1, RB1, EPHA2, HNRNPK, IL19, TGFBR1, IFI6, IFI27, CFLAR, PTPN2, NME5, CD28, CASP8, FAIM2, NACC2, FGG, MLH1, CIDEB, TP73, CHAC1, FXN, BCL2L1, IFI27L2, ERN1, GABARAP, DDIT4, PF4, BID, MFF, PPP1CA, UBE2K, HIPK2, MAEL, HIPK1, CSF2, GSK3A, GFRAL, TNFRSF10C, WWOX, TMEM117, FNIP2, P4HB, SERINC3, CIB1, CDKN1A, EDA2R, RNF34, FYN, NR4A2, ZNF385A, ERP29, TMC8, ZDHHC3, TFPT, FAIM, MKNK2, TFDP2, HRAS, ZC3HC1, IFI27L1, RTKN2, PIK3R1, ITGA6, BCL2L2, CAAP1, BCL10, MADD, PARP1, NKX3-1, PPM1F, PDPK1, MAZ, TM2D1, PHLDA3

Column: Table_1.XLSX-PCD_genes-Unnamed_2
Caption: literature to finally obtain 1,257 related genes, which were collated according to different types (**Appendix Table 1**)  Click here for additional data file
Genes (51): CHMP7, PYCARD, GZMB, CHMP4C, IL1A, BAK1, HMGB1, SCAF11, PRKACA, CYCS, IL6, PLCG1, CASP6, GSDMD, CASP5, NOD2, NLRP7, AIM2, CHMP2B, CASP4, TP53, CASP1, IL1B, TNF, GSDME, CHMP6, CHMP2A, GPX4, CHMP4A, CASP8, IL18, BAX, GSDMA, IRF1, PJVK, IRF2, CASP3, NLRC4, CHMP3, TP63, ELANE, NLRP6, NOD1, GSDMC, TIRAP, GSDMB, CHMP4B, NLRP3, NLRP1, NLRP2, CASP9

Column: Table_1.XLSX-PCD_genes-Unnamed_3
Caption: literature to finally obtain 1,257 related genes, which were collated according to different types (**Appendix Table 1**)  Click here for additional data file
Genes (87): FTL, MAP1LC3C, EMC2, CP, PCBP1, TFRC, SLC39A8, CHAC1, ACSF2, ALOX5, ATG7, ABCC1, FANCD2, NQO1, AKR1C3, CARS1, IREB2, SLC7A11, MAP1LC3B, FDFT1, PRNP, GOT1, GCLC, SLC11A2, NFE2L2, PHKG2, NOX1, CRYAB, SLC39A14, ATG5, SAT2, HMGCR, GPX4, RPL8, CYBB, KEAP1, CISD1, PTGS2, ACSL3, FTH1, AKR1C2, SAT1, VDAC3, HSPB1, ALOX12, ACSL4, MT1G, ACSL1, TF, PCBP2, LPCAT3, TP53, NFS1, HMOX1, SLC1A5, G6PD, CBS, SLC3A2, AKR1C1, PGD, NCOA4, ACACA, VDAC2, SLC40A1, ZEB1, GSS, GCLM, BACH1, MAP1LC3A, OTUB1, STEAP3, PROM2, FADS2, GLS2, ATP5MC3, ACO1, FTMT, ALOX15, CS, HSBP1, ACSL6, PEBP1, DPP4, AIFM2, CD44, ACSL5, SQLE

Column: Table_1.XLSX-PCD_genes-Unnamed_4
Caption: literature to finally obtain 1,257 related genes, which were collated according to different types (**Appendix Table 1**)  Click here for additional data file
Genes (365): ATG14, GPSM1, ATG2B, ATP6V1G2, ATP6V1E2, TRIM14, C9orf72, QSOX1, CISD2, MTCL3, SREBF2, NOD1, UBQLN4, TRIM8, SUPT5H, WDR24, PIM2, UBA5, WDR6, KEAP1, HMGB1, DAPL1, ERCC4, RRAGB, ATP6V1G1, USP30, TRIM34, PTPN22, EIF4G2, NUPR1, ADRB2, WDR41, LEPR, NCOA4, LACRT, ATG101, RETREG3, DDIT3, RNF152, HMOX1, ATP6V1C2, KAT5, RHEB, ULK1, GATA4, TBK1, PRKAB1, PHF23, MAP3K7, MT3, LEP, CTSA, LAMP3, LAMTOR1, ATP6V0A1, FBXO7, OSBPL7, MAP1LC3B, KDM4A, TICAM1, PRKAG2, MET, BCL2, TP53INP2, HTRA2, FBXL2, ATP6V0D1, TFEB, VPS13D, HTT, PRKACA, SNX5, STK11, GPR137, PLK3, UBQLN2, VDAC1, ATP6V1H, PRKAG1, SPTLC2, MFN2, SMG1, CSNK2A2, GSK3A, CLEC16A, AMBRA1, KAT8, SPTLC1, LZTS1, PAFAH1B2, OPTN, DRAM1, BNIP3L, PIK3CB, ACER2, ORMDL3, DDRGK1, FTH1, MID2, SESN3, CLU, MTMR9, ATF6, CDK5R1, NPC1, WDFY3, HGF, CTTN, SVIP, ATP6V1B1, HUWE1, ATM, WIPI2, DAP, ABL1, IKBKG, SQSTM1, RRAGD, ZKSCAN3, TRIM6, RMC1, EIF4G1, ATP6V0E1, IRGM, STBD1, EEF1A2, ATP6V1B2, FZD5, MAPK15, LRSAM1, ATG7, PARK7, WAC, FOXK1, FTL, WDR81, LAMTOR5, AUP1, FBXW7, TREM2, SNX32, TBC1D14, PHB2, FLCN, POLDIP2, EXOC4, UFC1, TRIM13, BECN1, TRIML1, SCOC, DRAM2, PINK1, HDAC6, USP10, ATP6V1E1, PIP4K2A, HSPA8, RAB8A, PRKAG3, CDK5, CASP3, DEPP1, SNX6, BOK, RAB3GAP1, CHMP4B, ATG5, KIF25, FEZ1, GNAI3, RIPK2, LAMP1, STING1, RPTOR, GAPDH, IL10, EXOC7, VPS13C, FOXO1, VPS26A, MAP1LC3A, FOXO3, SNRNP70, SMCR8, KLHL22, MTMR8, PJVK, DAPK2, MCL1, SREBF1, ZC3H12A, IL4, STUB1, TRIM68, GFAP, HSPB1, IL10RA, RAB39B, ATG2A, TSC1, CAPNS1, ATG13, KDR, HERC1, ATP6V0B, PLK2, BCL2L11, DAPK1, PIP4K2C, RRAGC, TAB2, TOMM7, TP53INP1, SH3BP4, PIP4K2B, MFSD8, DNM1L, CLN3, MAPK3, TLK2, EP300, NOD2, TBC1D25, ATP6V1A, MAP1LC3C, CPTP, BNIP3, MTMR3, DHRSX, SNCA, LAMTOR3, TPCN1, TRIM38, CAMKK2, GBA1, PRKN, TMEM150B, SH3GLB1, SCFD1, MEFV, AKT1, RNF5, TPCN2, EXOC1, EPM2A, LAMTOR4, RUFY4, ELAPOR1, TRIM5, UBQLN1, PSAP, STAT3, SLC38A9, ADRA1A, PRKAA2, RALB, LAMP2, TMEM59, PRKAA1, VPS26B, ATP6V0E2, HIF1A, SIRT1, ATP6V0C, PRKAB2, USP36, RRAGA, SYNPO2, TMEM150A, WASHC1, CASP1, DCN, CHMP4A, MAPK8, NEDD4, RUBCN, LARP1, PYCARD, ABL2, TMEM39B, TIGAR, TSPO, NRBP2, TRIM65, TP53, RAB3GAP2, FEZ2, ATP13A2, RB1CC1, SIRT2, ITPR1, CDC37, GSK3B, ZMPSTE24, TMEM150C, SESN1, RNF41, HSP90AA1, PIK3CA, NPRL2, HSPB8, EXOC8, TSC2, HAX1, RETREG1, TRIML2, MTM1, FOXK2, TRIM27, BAD, ATP6V1C1, MTCL2, MAPT, EIF2AK4, TMEM39A, BMF, ATP6V0A2, GPR137B, MTCL1, PRKD1, IFI16, TRIM22, UFL1, PLEKHF1, UFM1, MTOR, KLHL3, RASIP1, ERN1, BAG3, CAPN1, TRIM21, UVRAG, USP33, PIK3C2A, MLST8, ROCK1, ATP6V1D, DEPDC5, LGALS8, ATP6V0D2, LAMTOR2, DAPK3, UCHL1, HTR2B, MTDH, SESN2, PIK3C3, EEF1A1, USP13, VPS35, TAB3, CALCOCO2, GOLGA2, TEX264, FYCO1, MTMR4, SEC22B, TRIB3, LRRK2, NLRP6, RAB7A, PIK3R2, IFNG

Column: Table_1.XLSX-PCD_genes-Unnamed_5
Caption: literature to finally obtain 1,257 related genes, which were collated according to different types (**Appendix Table 1**)  Click here for additional data file
Genes (94): TYK2, BCL2, RNF31, TNFRSF1A, STAT6, VDAC3, IRF9, BID, TRAF5, RBCK1, STAT5A, IFNAR1, CASP8, SQSTM1, STAT5B, CHMP2A, CAPN1, JAK3, CHMP5, SMPD1, HSP90AA1, MAPK8, CHMP6, IL1B, CAPN2, FAF1, PGAM5, CYBB, STAT4, VDAC1, STAT3, TNFRSF10B, TLR3, VDAC2, TRPM7, FASLG, GLUD1, IFNG, PPID, STAT1, RIPK1, CHMP7, MLKL, USP21, EIF2AK2, BIRC3, GLUD2, CHMP4B, BAX, IL1A, CFLAR, IL33, BIRC2, CHMP4A, CASP1, JAK1, AIFM1, ALOX15, IFNGR1, IFNGR2, XIAP, RIPK3, TICAM1, FTH1, FTL, HMGB1, PYCARD, IFNAR2, TRADD, ZBP1, TNFAIP3, NLRP3, PPIA, TNFSF10, STAT2, TNFRSF10A, PLA2G4A, TRAF2, CHMP1A, FADD, SPATA2, TLR4, CYLD, CHMP2B, PARP1, CHMP4C, FAS, CAMK2B, TNF, VPS4A, IFNB1, JAK2, SHARPIN, DNM1L

Column: Table_1.XLSX-PCD_genes-Unnamed_6
Caption: literature to finally obtain 1,257 related genes, which were collated according to different types (**Appendix Table 1**)  Click here for additional data file
Genes (14): PDHB, LIPT1, CDKN2A, DLAT, GCSH, ATP7B, FDX1, MTF1, PDHA1, DLD, ATP7A, LIAS, GLS, SLC31A1

Column: Table_1.XLSX-PCD_genes-Unnamed_7
Caption: literature to finally obtain 1,257 related genes, which were collated according to different types (**Appendix Table 1**)  Click here for additional data file
Genes (6): RNF146, MIF, OGG1, AIFM1, ADPRS, HSPA1A

Column: Table_1.XLSX-PCD_genes-Unnamed_8
Caption: literature to finally obtain 1,257 related genes, which were collated according to different types (**Appendix Table 1**)  Click here for additional data file
Genes (12): BECN1, ATG5, RUBCN, CDC42, CDH1, CTNNA1, CYBB, UVRAG, MYH14, RHOA, RNF146, ATG7

Column: Table_1.XLSX-PCD_genes-Unnamed_9
Caption: literature to finally obtain 1,257 related genes, which were collated according to different types (**Appendix Table 1**)  Click here for additional data file
Genes (7): MMP1, SLC8A1, ELANE, MIA, CAMP, PADI4, MPO

Column: Table_1.XLSX-PCD_genes-Unnamed_10
Caption: literature to finally obtain 1,257 related genes, which were collated according to different types (**Appendix Table 1**)  Click here for additional data file
Genes (219): MYH9, CTSE, CD63, CTSK, MAP1LC3A, SORT1, ARL8B, DNASE2, CTSH, FTH1, PTGDS, SNX16, ATP6V0B, HEXB, SLC17A5, AP3S1, BLOC1S2, CTSO, ATP13A2, NAPSA, IL13RA2, CTSB, VAMP8, SMPD1, SNAPIN, CBL, LIPA, ACP2, ABCB9, CLN3, GNPTG, CLTCL1, GLB1, ARSB, CTSD, ARF1, LAT2, GATA2, SLC11A1, FTL, NDEL1, AP1B1, PLA2G15, PPT1, AP4B1, NAGPA, SQSTM1, NPC2, HSPA8, LGALS9, LAMP1, HGS, CTSC, GNS, GAB2, MILR1, RAB3A, HMOX1, PPT2, PIK3C3, AP3M1, HDAC6, TFEB, AP3B1, TSLIG3A, AP4E1, BORCS5, VPS4A, TMEM106B, CD68, ZFYVE16, CTSV, ABCA2, BTK, GNPTAB, AP1M2, GUSB, MAN2B1, PIP4K2B, HYAL1, ENTPD4, UNC13D, AP3S2, ATP6V0D1, ATP6V0C, AP3B2, RAB34, SCARB2, AP3D1, SYTL4, CD164, LAPTM5, LRRK2, CLN5, CTSS, CD84, CTSA, ACP5, NCOA4, AP1S3, IL13, GAA, DEF8, PSAP, NPC1, AP4S1, GALNS, FERRY3, RAC2, ATP6AP1, SORL1, LGMN, AP4M1, ARSA, SPAG9, ASAH1, PDPK1, BLK, FLCN, ATP6V0D2, FES, CTNS, LYN, GGA3, MAP6, FOXF1, AP1M1, IDUA, CLTA, BLOC1S1, CHGA, CLTB, PLEKHM2, SLC11A2, IDS, AP1G1, CD300A, FGR, KIT, PIP4K2A, STXBP2, ADGRE2, GM2A, CLNK, KXD1, HPS6, AP1S1, ATP6V0A2, MFSD8, PLEKHM1, MCOLN1, AP1S2, STXBP1, PLA2G3, GCC2, PTGDR, ATP6V0A1, AP3M2, ARSG, DNASE2B, ATP6V0A4, FUCA1, BORCS6, AGA, PIK3CD, ATP10B, VPS33A, SYK, NEU1, GALC, MRGPRX2, LAMP3, CTSW, S100A13, LAPTM4A, GGA2, VAMP7, TCIRG1, PIP4P1, SUMF1, IL4R, KIF1B, CLU, RUBCNL, SNAP23, CLTC, M6PR, NEDD4, LAT, VPS33B, NAGA, MT3, HGSNAT, TPP1, PIK3CG, NAGLU, IGF2R, LAMP2, FER, SNX4, GBA1, CTSL, RAB7A, GLA, CTSF, SPHK2, PSAPL1, CTSG, CTSZ, ATP6V1H, IL4, NR4A3, LAMTOR1, CPLX2, GGA1, SGSH, MANBA, HEXA, LAPTM4B

Column: Table_1.XLSX-PCD_genes-Unnamed_11
Caption: literature to finally obtain 1,257 related genes, which were collated according to different types (**Appendix Table 1**)  Click here for additional data file
Genes (6): IKBKG, IKBKB, CA9, RELA, NFKB1, CHUK
